Source: Rummagene, which extracts columns of genes from supplementary tables. Genes are given as human symbols even where the study used another organism, and not in the table's order.

Genes (105): ABCB1, ABCG2, ACSL1, ANKRD34B, ANKRD35, ARHGAP8, ARMCX2, ASB9, ASCL1, ATOSB, ATP6V0A4, BCORL1, BTG2, CAB39L, CALCRL, CAPN13, CLEC3A, CLSTN3, CPAMD8, CXCL17, CYFIP2, CYP1A1, CYP4B1, DIPK2A, DTX4, DUSP19, ENTPD1, EPHA3, ERO1B, FAM13A, FAM162A, FSIP2, FZD2, GALNT13, GBP2, GPER1, GPNMB, GPR161, GPRIN3, GRHL3, IGFBP3, IGFBP5, IGSF9, IRF6, KCNIP3, LRATD1, LRP12, MAF, MALRD1, MAP3K12, MAPK10, MMP16, NCALD, NFATC4, NGEF, NHSL2, NRK, NUAK1, NXPE3, NYNRIN, P2RX2, P2RY6, PALM3, PARP8, PCDH9, PLA2R1, PLCH1, PLEKHA2, PLEKHB1, PLIN2, PLXNA4, POTEJ, POU2F3, PPFIA2, PROM2, PTPRQ, QPRT, RASSF2, RGS16, RIMKLA, RTL5, SALL2, SALL4, SERHL2, SESN3, SLC17A5, SLC25A45, SLC9A4, SMIM10L2A, SOX6, SPTBN2, SYNGAP1, TAP1, TEX14, TGFB3, TP53INP1, TRERF1, TRIB2, TRIM2, UNC5C, WBP1, WNT2B, XG, ZNF804A, ZNF827
Column: 41419_2025_7423_MOESM9_ESM.xlsx-common_genes-Gene_Name

Paper: PMC11807188 (part 4 of 4)
